Paper: PMC11363611
Source: Rummagene, which extracts columns of genes from supplementary tables. Genes are given as human symbols even where the study used another organism, and not in the table's order.

Column: 12870_2024_5531_MOESM12_ESM.docx-0-Enzyme
Genes (12): AGXT, PGP, PDP1, HAAO, RPE, GAPDH, FBXO3, TPI1, MDH2, DLD, PLK3, TKT
